Paper: PMC7312083
Gene lists read by software from the paper's tables and supplementary files (Rummagene). Names were converted to human gene symbols, whatever the organism studied; row order is not kept.

Column: ijms-21-04028.nxml--DUBs
Caption: of this review. Thus far, phosphorylation, ubiquitination, and SUMOylation are the recognized PTMs, and **Table 1**  Known PTMs of various DUBs. Listed are the names of DUB, modified sites, effect in the cells according to PTM, as well as important referencesPhosphorylationUSP1USP4USP7Ser963USP8Tyr717, Tyr810Thr907USP9XUSP10USP14USP15Ser229USP25USP28USP37USP44CYLDOTUD5A20ATX3Ser129OTUB1BAP1UbiquitinationUSP6USP30ATXN3JosD1UCHL1SUMOylationCLYDOthersUSP32
Genes (22): USP14, USP15, USP8, USP25, OTUD5, USP10, USP30, USP28, USP1, TNFAIP3, OTUB1, USP32, USP4, USP37, UCHL1, USP6, ATXN3, BAP1, USP7, USP9X, USP44, CYLD
